Paper: PMC4458875
Gene lists read by software from the paper's tables and supplementary files (Rummagene). Names were converted to human gene symbols, whatever the organism studied; row order is not kept.

Column: ncomms8203-s3.xlsx-GeneLists-TableS2_related_to_Figure_3a_List_of_gene_classes_for_all_differentially_expressed_genes_after_RUNX1_ETO_induction_in_HE_HE2_and_Progenitors_cells_GO_terms
Caption: Supplementary Data 2List of gene classes for all differentially expressed genes after RUNX1/ETO induction in HE, HE2 and Progenitor cells as well as their associated GO terms (related to Figure 3a)
Genes (40): ACTN1 AHCY ALOX5 BASP1 CCL17 CENPV CLEC4G CX3CL1 CXCR3 F2RL3 FCER1G FLT3LG FLYWCH1 GET1 GLIPR1 GPR84 IER2 IFITM1 IGSF8 ITGA2B ITGB5 LIN28A MCRIP2 METRN MPO MYL4 NRGN NT5DC2 PCBD1 PDGFRB PHGDH PIK3R2 PLTP SERPINF1 SLC68A1 SPATA13 TMEM229B TNK2 TROAP USP51

Column: ncomms8203-s3.xlsx-GeneLists-Unnamed_5
Caption: Supplementary Data 2List of gene classes for all differentially expressed genes after RUNX1/ETO induction in HE, HE2 and Progenitor cells as well as their associated GO terms (related to Figure 3a)
Genes (188): ACAP1 ACKR3 ACTA1 ACTA2 ACTC1 ACY1 ADCY9 ADGRG3 ADSL AGPAT2 AK5 ALDH1A1 ANKRD1 APLN ARHGDIG ARHGEF40 ASPHD2 AXL B4GALT1 BAG2 BATF3 CABLES1 CCND1 CD276 CD9 CDC25C CEBPB CENPA CEP97 CHAF1A CNN1 CNN2 COL1A1 COL4A5 COL5A1 CSF1 CTDSPL CTSH CXCL12 CYB561 CYBA CYFIP2 DCTD DHRS11 DOK2 E2F1 EFNB1 EGLN3 EMB EMP1 EMP3 ETV2 FADS2 FBLN2 FHL2 FLNC FNDC4 FOXA2 FOXH1 FTH1 GART GAS6 GCLM GFER GFRA2 GINS2 GPRC5C GSE1 HABP4 HAND1 HAUS7 HECTD2 HIP1R HMGA1 HOXB2 HS6ST2 IAH1 IER3 IL17RD IL2RG IRAG2 IRS2 KIF21B KLF8 KRT18 KRT8 LAMC2 LAT LDHB LDLRAP1 LGALS1 LGR5 LIMD2 LMNA LTC4S LYL1 MAST2 MDK MSX1 MTA3 MTFP1 MTHFD1 MTHFD2 MYL9 NAGLU NEXN NFATC4 NFE2 NFKBIE NINJ1 NME4 NOP16 NRM NSMCE1 NUDT4 PARVA PDXK PITX1 PITX2 PKP2 PLCG2 PLEKHF1 POLD2 POLG POSTN PPA1 PPM1G PPP2R2C PRKAA2 PRODH PRSS12 PRTG PSAT1 PTGIS PTPRE RADIL RECQL4 RHOU RND2 RNPEPL1 RPP40 RPS6KA6 RRP12 S100A11 S100A4 SCARF2 SCRIB SCRN1 SDC1 SETD6 SH3BGR SKA1 SLC1A3 SLCO4A1 SMARCD3 SMTN SMYD5 SOAT2 SOX3 SPNS2 SRXN1 STEAP1 SVOP TAGLN TAGLN2 TCOF1 TDP1 TGM2 THBS1 TIMP2 TIRAP TK1 TMEM121 TNFRSF12A TOMM40 TPM1 TSPAN2 TSPAN32 TSPAN33 TSPAN9 TUBB6 UMPS UNC5B VAV1 WNT4 WSCD2 ZCCHC24 ZNF296

Column: ncomms8203-s3.xlsx-GeneLists-Unnamed_10
Caption: Supplementary Data 2List of gene classes for all differentially expressed genes after RUNX1/ETO induction in HE, HE2 and Progenitor cells as well as their associated GO terms (related to Figure 3a)
Genes (217): ABHD1 ABLIM1 ADA ADGRF5 AFDN AHSG AMOTL2 APOC1 APOE ARHGAP18 ARHGEF17 ARK2C BACH2 BCAT1 BCKDHB BEAN1 BEND6 BIRC5 BMP2 BMPER BUB1B C1QTNF6 CALCA CARD10 CCDC68 CCL2 CCNB1 CD44 CDC42EP1 CDC6 CDCA2 CDKL1 CDT1 CEBPD CHD3 CHSY1 CHTF18 CLEC1A CLTB CMPK2 CPNE2 CSRP2 CSTF2 CTPS1 DCHS1 DGKK DUSP26 DUSP9 DYNLT2B DZIP1L E2F8 ENPP3 EPHA1 ERCC6L ESRP2 F10 F5 FADS3 FAM149A FAM53A FBXO10 FLVCR1 FOXC2 GALK1 GATA6 GDPD5 GINS1 GNB4 GNG11 GNG2 GNGT2 GP1BA GPM6A GREB1L H1-4 H2AC21 H4C11 HACD2 HDGFL3 HES1 HMGN5 HSD3B1 HSPA4L HSPH1 IFFO2 IFT57 IGF1R IGFBP3 IGFBP4 INF2 JADE2 JAG2 KANK1 KLHL13 KLHL4 LAMB1 LCK LMNB1 LRRC59 LTBP1 MACROH2A2 MAGEH1 MAP4K1 MARK1 MDH1B ME1 MED14 MME MMP14 MND1 MRE11 MTAP MYH7 MYO1D N4BP3 NEDD9 NEK2 NEMP1 NEURL3 NFIB NIF3L1 NIPA1 NR2F2 NRG1 NRK NUAK1 OXCT1 P2RX1 PARP8 PCGF5 PDGFB PDYN PFN2 PHETA2 PIK3CB PIK3R3 PIR PLAC1 PLD1 PLEC PLEKHA8 PLEKHH1 PLP2 PLXDC2 POC1B POLR3G PPP1R14A PRCP PRICKLE3 PRKAG1 PRND PRPS1 PRR5L PRR7 PSMC3IP RAB27B RAB6B RAET1E RAI2 RASL11B RASSF2 RFC3 RFFL RGS3 RHOD RND1 RPP25 SAE1 SALL1 SAMHD1 SDC4 SEC14L2 SELENOM SERPINE2 SESTD1 SGK2 SH3PXD2B SLC12A8 SLC18A2 SLC26A11 SLC30A1 SLC35A1 SLC35E4 SLC45A4 SLC5A3 SMPD1 SPECC1 SRD5A1 STARD9 STBD1 SUSD2 SUV39H1 SYDE2 SYNJ2 SYNPO TAMALIN TCF15 TFDP2 TFEC TLCD3A TM6SF1 TMEM44 TNFAIP2 TNFAIP8 TRIB1 TRIM16 TSPAN18 TSPAN7 TWIST1 UCK2 XTBD1 YWHAB ZC4H2 ZDHHC15 ZDHHC2 ZFPM1 ZYX

Column: ncomms8203-s3.xlsx-GeneLists-Unnamed_15
Caption: Supplementary Data 2List of gene classes for all differentially expressed genes after RUNX1/ETO induction in HE, HE2 and Progenitor cells as well as their associated GO terms (related to Figure 3a)
Genes (211): ABCG1 ACHE ACKR5 ADARB1 ADGRL4 ADRA2A ALAS2 ALLC ALOX12 ALPL ALS2CL APLP1 APP AQP8 ARHGEF25 ARTN ASS1 B3GNT2 BIK BIN1 CD200R1L CDH22 CHST1 CHST8 CISH CLDN5 CLEC1B CLEC9A CLIP3 CLU COLEC12 CPEB1 CPEB3 CRB2 CRLF1 CTNND2 CYP26B1 CYP4B1 DENND2C DHH DIRAS2 DKK3 DOK4 DUSP10 DYNC1I1 EBF1 EDIL3 EFNA1 ELOVL7 ENTPD1 EPAS1 EYA2 FAM174B FAM20A FAM89A FBXL7 FGD6 FMO1 FOSB FOXC1 FSTL1 FXYD6 GAD2 GALNT18 GATA1 GFPT2 GIMAP4 GIMAP6 GIMAP8 GRAMD1C HAPLN1 HDC HHEX HMBOX1 HMCN1 HOPX HSPB1 IFI27L1 IGF1 IGSF21 IL10RA IL1R2 INSM1 INTS6L ITGA8 ITGB4 ITPR3 JAKMIP2 KANK3 KCNB1 KCNE3 KCNJ5 KCP KIAA1217 KLF12 KLF2 KLF4 KLF7 LAPTM4A LILRB4 LNX1 LOXL3 LRRC32 LRRC4B LTBP2 LY6D LY6H MAGI1 MANSC1 MAP4K2 MAPT MFGE8 MMRN2 MPPED2 MRC1 MST1R MXD1 NCAM1 NDRG2 NEFH NEFL NEIL2 NID2 NOTCH4 NPL NRXN2 PDE2A PHYH PIK3IP1 PITPNM1 PLAC9 PLEKHH3 PLXNC1 PNOC PON3 PRELID2 PROCR PROX1 PRPH PRRX2 PTPRB PTPRR QPCT RAMP3 RASL10A RBFOX1 RCAN3 REEP1 RGS7BP RIPPLY3 RNF207 ROBO4 RTN2 RUNX1T1 S100A16 SAMD14 SCN10A SCT SEMA3F SERPINE1 SERPING1 SESN1 SGMS1 SGPP1 SHISA9 SKAP1 SLC16A3 SLC29A4 SLC2A9 SLC30A3 SLC35D3 SLC35G2 SLC38A5 SMTNL1 SNCA SNCG SNX10 SOX11 SPARCL1 SPINK8 STAP2 TAL2 TCN2 TEK TENT5A TGFBR3 THSD4 TIMP3 TLCD5 TMCC3 TMEM179 TMEM38B TMEM40 TNC TNIK TNNI3 TNXB TPBG TPPP TRH TSPAN12 TSPAN13 TTC9 TTLL1 UBE2L6 UCN UFSP1 WIPF3 WNK4 WNT3 ZFPM2

Column: ncomms8203-s3.xlsx-GeneLists-Unnamed_20
Caption: Supplementary Data 2List of gene classes for all differentially expressed genes after RUNX1/ETO induction in HE, HE2 and Progenitor cells as well as their associated GO terms (related to Figure 3a)
Genes (223): ABCA1 ABCC3 ACY3 ADORA1 ALDOC ALPK1 AMZ1 ANKRD33B ANKRD44 ARC ARHGEF3 ARL15 ARL4D ART5 ASPG ATP1B2 ATXN7L1 BNIP3 C2 CACNG3 CALCOCO2 CALML4 CAMK1G CARHSP1 CASP7 CAV2 CCDC80 CCNO CD200R1 CD302 CD47 CD5 CD79B CDA CDC42EP2 CHST11 CIB2 CKB CMTM8 CNOT12 COL5A3 COL6A1 COX7A1 CPA1 CPNE8 CPT1A CSRNP1 CST6 CTNNAL1 CYGB DBP DGKA DISP2 DLEU7 DNAJA4 DRAM2 DTX1 DTX3 DYRK4 ECM1 EDNRA EML2 ENDOU ENPP2 ENTPD5 ENTREP3 EOMES EVA1B EZR FAH FAM124A FAM78B FBXO2 FBXO32 FGD2 FKBP7 FLT4 FLYWCH2 FOS FXYD2 FXYD5 FYN GALE GALNT10 GAS7 GIPC2 GPR132 GPRC5B GRAMD1B GRAMD4 GRK3 GRTP1 GSDMD GSTK1 GYPC H1-2 H2AC25 HFE HOXA5 HOXD1 HOXD3 HPGD HPSE HRC HSCB HSPA1A HVCN1 ICAM1 ICOS IL10RB IL15 IL3RA INPP5K ITGA6 ITGB7 JAKMIP1 KCNA6 KCNH3 KCNJ15 KCNK5 KDM3A KLHL5 LMO2 LMTK3 LRG1 LRP4 MAF MAGED2 MAP3K15 MLANA MOSPD1 MUC4 N4BP2L1 NAGK NCF4 NDRG1 NEU1 NFIL3 NLGN2 NMB NOD2 NR3C1 NUAK2 P2RX4 P2RX5 PAPSS2 PARP12 PARP14 PCP4L1 PGM2 PIK3R6 PLA2G7 PLD2 PLEKHA3 PLPP1 PLXNB3 POU4F2 PRKCB PRKCQ PYGM RAB3A RAP1GAP RARG RASGEF1B RBM47 RBP7 RCSD1 RGS17 RIPK3 RNF222 RPL3L RSPO1 RTN1 RTN4RL1 RUNDC3A RUSC2 S100A1 S100A13 SCN3B SELENOP SELENOW SEZ6L2 SKAP2 SLC15A2 SLC16A9 SLC17A9 SLC1A1 SLC22A17 SLCO3A1 SNX20 SOBP SOD3 SPINT4 SPON1 SQOR SRGN TAC4 TBC1D10C TBX5 TCHH TCP11L2 TEX264 THY1 TIGD3 TLR2 TMC8 TMEM141 TMEM176A TMEM59L TMOD1 TMOD4 TMTC2 TNFSF9 TNNT1 TOB1 TPPP3 TSHZ2 UNC13B UNC5A WFDC9 XAF1 XKR6 ZFR2

Column: ncomms8203-s3.xlsx-GeneLists-Unnamed_25
Caption: Supplementary Data 2List of gene classes for all differentially expressed genes after RUNX1/ETO induction in HE, HE2 and Progenitor cells as well as their associated GO terms (related to Figure 3a)
Genes (243): ABCA7 ABCB9 ACAP3 ACP5 ADAM12 ADCY7 ADSS1 AEBP1 AFAP1L2 AFG1L AGTRAP ALK ANK2 ANKRD2 APBA1 APOBEC2 APOBR ARHGAP45 ARHGEF10 ATP6V0B AVEN BDH2 BEND5 BIRC7 BLNK C12orf57 CAPG CAPRIN2 CASZ1 CDO1 CEPT1 CETN2 CLCN2 CLDN15 CLDN3 CLMN CLSTN3 CMBL COCH COL17A1 COXFA4L2 CPXM2 CRLF2 CSAD CST3 CST9 CYP2S1 CYTL1 DCN DENND1C DENND2D DHRS3 DICER1 DNAI7 DOK1 DPYSL4 ECEL1 ELOVL2 EMP2 EPHX1 ERO1A ESPN ESRRA FAHD2A FBXO28 FCHO2 FLVCR2 FOXA1 FRMPD1 GABARAP GAMT GPR108 GPR146 GPX7 GRAP2 GSTM1 GSTM2 GSTT2 H2AC6 HAL HCLS1 HOXD4 HR HSD17B11 IFFO1 IL16 IL17RC IL1R1 IL6R IRF8 JAML JSRP1 JUND KCNC4 KCNH1 KCNN3 KCNN4 KHK KLC4 KLF5 KLK8 KRT20 LAPTM4B LBX2 LGALS3 LGALS3BP LIMK1 LIX1 LMO3 LMO7 LMX1A LPAR1 LRRC4 LRRN3 LRRN4 LYRM2 MAN2B2 MANBA MAP3K6 MARCO MCOLN2 MDFI MFF MGLL MGST1 MGST2 MINDY1 MLKL MMP17 MSH6 MSLN MUSTN1 MYBPC3 MYL2 MYO15A MYO7A MYOM2 MYOZ1 NAPRT NCF2 NCKAP5 NCKIPSD NCOA3 NKD1 NOVA2 NPB NPW NQO1 NR1H3 NR1I4 NXNL2 OAS2 PCDH18 PDCL3 PHF6 PHOX2A PIK3CD PINK1 PLD3 PLPP6 PPDPF PPM1L PRDX1 PROCA1 PRRT4 PRX PTGER1 PTGIR PTPRCAP PTPRN PWWP2B PYGL RAB17 RALGPS2 RASA4 RASGEF1A RASGRP2 RBM25 RINL RNASEL RNF130 RSPH9 S1PR2 SAMSN1 SASH3 SATB1 SCUBE1 SCYL3 SEC14L4 SEMA3B SERP2 SLC12A5 SLC16A13 SLC1A5 SLC24A5 SLC2A4 SLC30A2 SLC37A1 SLC67A1 SLC6A9 SMAD4 SOD1 SSH3 STAT4 STMN3 SV2A SYN2 SYNE1 TBC1D2 TBXA2R TBXAS1 TCEA1 TCF23 THAP11 THYN1 TLCD3B TLR7 TMC6 TMEM14C TMEM176B TMEM53 TMEM86A TMSB4X TNFRSF25 TRIB2 TRIB3 TRIM63 TRPC3 TSPO TTC39C TXLNB TXNRD3 UCHL1 UCP2 USP11 VILL VSIG8 WAS WFDC1 ZAP70 ZC3H10 ZC3H3 ZFAND2B

Column: ncomms8203-s3.xlsx-GeneLists-Unnamed_30
Caption: Supplementary Data 2List of gene classes for all differentially expressed genes after RUNX1/ETO induction in HE, HE2 and Progenitor cells as well as their associated GO terms (related to Figure 3a)
Genes (74): ABCA2 ADGRG5 AKT1S1 ANGPT1 BOK CCL3 CCL4 CCNB1IP1 CENPM CNOT3 CORO1A CYTIP DALRD3 DCAF15 EPDR1 ESPL1 EVI2A FGD3 FMNL1 GNA15 H1-10 H3C7 HCK INTS5 IRAK3 JDP2 KLHDC9 KLHL30 LSP1 LTB MED25 MS4A3 MTA1 MUTYH MYL6B MYO1F NBEAL2 NCF1 NFAM1 P2RY14 PF4 PGLS PIM2 PLXNA1 PMF1 POLA2 PSTPIP1 PTGDS RAB44 RBM38 RELT RGS18 RTN4R RUVBL2 SIGLEC5 SLC25A10 SLC25A39 SLC2A6 SOX14 SPI1 SPNS3 SRRT STAMBPL1 STARD10 TAF6L TDRD5 THOP1 TNNI2 TSC22D1 USF1 USP18 VAC14 VARS1 ZBTB16

Column: ncomms8203-s3.xlsx-GeneLists-Unnamed_35
Caption: Supplementary Data 2List of gene classes for all differentially expressed genes after RUNX1/ETO induction in HE, HE2 and Progenitor cells as well as their associated GO terms (related to Figure 3a)
Genes (217): ABCC1 ABCF2 ABHD8 ABTB3 ACADS ADORA3 ADPRS AKAP8L AKT1 ALAD ALDH2 ALOX5AP AMBP ANK3 ANKRD13C ANKRD54 ANXA1 APOBEC1 ARHGEF10L ARL2 ATAD3A B3GALT5 BCKDK BCL7C BNIP1 BSCL2 BUD13 CCDC102A CCDC59 CCDC9 CCN4 CD14 CD52 CENPN CENPP CHMP6 CLEC7A CLPP COG8 COL4A6 CPSF1 CROT CST7 CUEDC1 CXCR2 CXXC5 CYC1 DCAKD DDX51 DGCR6 DLK1 DNMT3B DTX4 EFTUD2 EIF5A EIPR1 EMILIN2 ENTPD6 ERI3 EXOSC4 F13A1 F3 FANCE FBF1 FGD1 FGL2 FKBP4 FZD10 FZD2 GJA1 GP9 GPAA1 GPATCH3 GPSM2 GRWD1 GSS GTPBP1 H2BC3 H3C8 HIRA HP HSPBP1 IFITM3 IGFBP6 IKZF1 IL18RAP INHBA IPPK IRF2BP1 IRS1 ISOC1 KIF2C L3MBTL2 LILRB3 LOXL1 LTF LTV1 LY6E MAMDC2 MAX MBD3 MCTP1 MECR MGST3 MIIP MPHOSPH6 MRM2 MRPL12 MRPL37 MRPS11 MRPS5 MTERF3 MYG1 MYO19 MYO1E MYOM1 NAA10 NAP1L2 NARS1 NAT9 NDUFB2 NDUFV2 NPHS2 NR2C2AP NSUN5 NUDC NUP37 OLR1 ORC5 P2RY1 PAQR7 PDE11A PDLIM2 PDPN PERP PGD PGS1 PHB2 PKIG PLA2G4A PML POLR2E POLR2F POMT1 PPIF PRKCD PSMF1 PTGES2 PTGS2 PTOV1 PTPN6 PYCR3 RABEPK RANGAP1 RANGRF RBFA RBM24 RCC1L RHOT2 RND3 RNPS1 RPGRIP1L RPRD1A RPUSD1 RRP36 RRP9 S100A6 SAMM50 SDC2 SELL SHMT2 SIGMAR1 SLC24A3 SLC25A47 SLC29A2 SLC35G1 SLC48A1 SNRPB SPC24 SQSTM1 SRGAP3 SRL STK11 SULF2 SYNGR1 TARS2 TBL3 TCEAL5 TCIRG1 TENT5B THOC3 TIMM50 TLCD1 TNFSF14 TNIP1 TPST2 TRAF3IP3 TRAP1 TSPOAP1 TTC27 TUBA8 U2AF2 UBE2M UBXN11 UQCRC1 VGLL2 VGLL4 VPS72 WDR18 WDR74 WDR77 XKR5 XPNPEP1 YJU2 ZMAT5 ZMYND19 ZNRD2

Column: ncomms8203-s3.xlsx-GeneLists-Unnamed_40
Caption: Supplementary Data 2List of gene classes for all differentially expressed genes after RUNX1/ETO induction in HE, HE2 and Progenitor cells as well as their associated GO terms (related to Figure 3a)
Genes (155): ACKR1 ACOD1 ACVRL1 ADAMTS1 ADCY4 ADRA2C AGO2 AMIGO2 ANKRD50 ANXA6 ARHGEF12 ARMCX1 ARMCX2 ATP11A ATP6V0E2 ATP7A BAZ2B BCL6B BMPR2 CAPN6 CASTOR2 CCK CCNJL CERS6 CITED4 CLIC6 COLEC11 CORO2B CPA3 CREB3L2 CRIP1 CTTNBP2NL CYP26A1 DAPK2 DCBLD1 DDAH2 DGKH DYSF ECSCR EFNB2 EMCN EML1 ENC1 EPN2 EPOR ESAM ETS1 EVA1A FAM110D FAM114A1 FAM43A FAT4 FBN2 FERMT2 FLI1 FLRT3 FRAS1 GAP43 GPM6B GSG1 HAND2 HAS2 HECW2 HEY2 ICAM2 IGF2 IL33R INO80B ITGA9 ITPR2 KDELR3 KLF6 KLHL6 LDB2 LIMCH1 LRRC8B LY6G6F MAGED1 MAGI3 MAPK11 MBOAT2 MDFIC MINDY3 MMP15 MYADM NCKAP1 NFATC1 NID1 NPDC1 NR5A2 NTS OIT3 PCDH12 PCDH17 PCNX1 PCOLCE PEG10 PLCB1 PLCB4 PON2 PRKG1 PTH1R RAB3B RAMP2 RASGRP3 RASIP1 RAVER2 RGL1 RGL3 RILPL1 RIN2 RPRM S1PR1 SARDH SDCBP2 SEC24D SEMA6A SERINC5 SFXN3 SGK1 SH3GL3 SHE SLC16A2 SLC39A8 SLC40A1 SLC43A3 SLC46A3 SLPI SMAD6 SOCS2 SOCS3 SORBS1 SOX17 SPINK2 SRGAP1 ST6GALNAC3 STAB1 SYNE2 TCF7L1 TENT5C TES TGFB1I1 THBD TIAM1 TJP1 TMEM184A TMEM204 TMEM88 TREML1 TUBB1 TULP4 UBA7 USHBP1 VAV3 WT1

Column: ncomms8203-s3.xlsx-GeneLists-Unnamed_45
Caption: Supplementary Data 2List of gene classes for all differentially expressed genes after RUNX1/ETO induction in HE, HE2 and Progenitor cells as well as their associated GO terms (related to Figure 3a)
Genes (154): ABCC4 ACVR1 ADAMTS17 ADAMTS8 AGO4 AGPAT4 AKAP12 ALDH1A3 ANGPT2 ANKRD12 ANXA5 APOLD1 ARAP2 ASB4 ATF3 ATP9A BTG2 BTG3 CALCRL CASP4 CCNY CD36 CDYL2 CERK CIART CLEC4E CLK1 CMTM3 COLGALT2 CPE CREB3L3 CTSL CUBN CXCL1 CYYR1 DAB2 DLX2 DNAJB5 DOCK4 DUSP3 EBF3 EEIG1 EGR1 EGR2 EPS15 ERMP1 F11R F8 FBLL1 FGF1 FXYD7 FZD4 GALNT11 GATM GCH1 GDAP1L1 GIMAP1 GNAI1 GPR156 HBP1 HEXB HOXB7 ID1 ID2 ID4 INPP5J IRF2 IRX3 ISLR JMJD1C JUN KCNQ1 KDR KLF14 KRT15 KRT80 LMBR1L LRRC58 LYVE1 MAFB MAGEL2 MALL MSN MTUS1 NHLRC3 NHSL1 NRCAM NUMB NUPR1 OSMR P2RX7 PARP9 PCDH1 PCDHB6 PI16 PLCB3 PLEKHO1 PNRC1 PRDM1 PREX2 PRKAR1A PRMT2 PROM1 PROS1 PVR RAB31 RALB RAPGEF3 RASAL2 RB1 RELL1 RNF185 RORA RPS6KA2 SASH1 SAT1 SEMA3C SESN3 SH3BP5 SHD SHROOM2 SLC22A1 SLC24A4 SLC2A13 SLC41A3 SLC43A1 SLC7A7 SLK SMAD7 SNCAIP SOST SOWAHC SPATA6 ST3GAL5 STAB2 STN1 STOX1 SULT1A1 SWAP70 TAX1BP3 TEAD4 TGFBR2 TMEM132E TMEM255A TMEM35A TNFAIP1 TRIM29 TSHZ3 TSPAN15 TXNIP UPB1 WHRN YES1 ZFP36

Column: ncomms8203-s3.xlsx-GeneLists-Unnamed_50
Caption: Supplementary Data 2List of gene classes for all differentially expressed genes after RUNX1/ETO induction in HE, HE2 and Progenitor cells as well as their associated GO terms (related to Figure 3a)
Genes (141): ABCD1 ACOT11 ACTR1B ADRA1B AHSP AK8 ANTXRL AQP2 ARHGAP10 ARHGAP22 ARL4C ASTN2 BAIAP2L2 BEGAIN BGN BPIFC CAMK1 CAPN1 CAPN11 CAPN15 CCL5 CD86 CDHR2 CEBPA CEBPE CNPY3 COX4I2 CSK CX3CR1 DAPK3 DDX11 DNAJC11 DNM1 E2F4 ELANE ERAL1 EXOSC9 FASTKD4 FBRS FOXL2 GABRR2 GATA5 GPR37L1 GXYLT2 HAAO HCN2 HNRNPA0 HS2ST1 HSPB9 HSPE1 ICA1L IL17RA IMPG1 INSL6 ITPK1 JUNB KCNA4 KCNK12 KCNK13 KIF19 KIF3C KRT73 LHB LMNB2 LRCH4 LRRC25 MAGEF1 MARK2 MAZ MED13L METTL17 MGAT5B MITF MLLT1 MOG MUC13 NANOS3 NAPEPLD NCDN NRSN2 OVOL2 P2RY13 P2RY6 PADI2 PCIF1 PCP2 PCYOX1L PDLIM4 PEDS1 PGBD1 PGLYRP1 PIAS4 PIK3R5 PKHD1 PKP3 PLEKHG3 PLEKHJ1 PRIM2 PRM1 PRSS16 PRSS33 PRTN3 PSME3 PTH2 PXN RAC2 RBP3 RDH12 RHOH ROGDI ROPN1L RUFY4 RUNX3 SAMD10 SAMD9L SCN5A SETBP1 SF3A2 SH3BP1 SIK1 SLC28A1 SLC39A13 SLIT3 SOX1 SPACA4 SSTR4 SSTR5 ST6GALNAC2 SUN5 SYNPO2L TIPE2 TM4SF4 TM4SF5 TMEM102 TMEM119 TMEM174 TMEM215 TMEM237 TMEM38A UNCX VAX2

Column: ncomms8203-s3.xlsx-GeneLists-Unnamed_55
Caption: Supplementary Data 2List of gene classes for all differentially expressed genes after RUNX1/ETO induction in HE, HE2 and Progenitor cells as well as their associated GO terms (related to Figure 3a)
Genes (217): ADAM23 ADAMTS9 ADCY6 ADGRA2 AFAP1L1 AIF1L AJAP1 AJUBA ANKRD11 ANO1 ANO9 ANXA3 APCDD1 ARHGEF28 ARL5B ARSG ASXL2 ATF6 ATP9B ATRX BCAR3 BMP6 BNIP3L CACNA2D2 CACNB3 CALU CCDC43 CCDC77 CCN2 CCND2 CD109 CD40 CD55 CDC25B CDC40 CDH2 CENPH CHD1 CHST2 CMAS CNST CPEB4 CRP CRTAM CUL1 DBN1 DCAF12L1 DDX23 DLC1 DLG1 DMTF1 DNAJB8 DPYSL3 EFNA5 EGFL7 EHD2 EIF2A EIF2B3 ELF1 EMX2 EPB41 EPHB4 ERGIC2 ESR2 ETNK1 F2RL2 FAM163A FETUB FGF10 FLRT2 FLT1 FN1 FNDC3B FRG1 GAN GATA2 GATA3 GATA4 GFI1 GNL3L GOLIM4 GP5 GPCPD1 GPRC5A GSTM5 GUCY1B1 GYPA H1-1 HNRNPH2 HNRNPK HOXA1 HOXB4 HPRT1 HSPB8 HTATSF1 IFIT2 IL4 ITGB1 KCNMB4 KCTD17 KDM6A KIF12 KMT2A KRT17 KRT19 KRTAP9-3 LAPTM5 LHX1 LIMS2 LY6G6C MAFF MAST4 MATN1 MDM4 MEIS1 MEIS2 MEST MGAT2 MICU2 MIS12 MOGAT2 MSL2 MT-ND4L MT-ND5 MTIF2 MYBPC2 N4BP2 NAA15 NCBP2 NECTIN2 NFAT5 NSF NTN3 ODF2L OGA OLFM2 OTUB2 PADI3 PALLD PALS1 PAPLN PCSK5 PCYT1B PDE4DIP PDIA3 PDLIM3 PDS5A PHLDA1 PHLDB3 PKDCC PLAT PLK2 PLOD2 POPDC2 POU5F2 PPP1CB PRKCE PRNP PRSS23 PSME4 RABGEF1 RAD18 RARS1 RGS16 RNF144A ROBO3 ROCK2 RPRD2 RSPO3 SAMD5 SCUBE2 SESN2 SGMS2 SLAMF1 SLC26A1 SLC2A3 SLC4A1 SLC6A3 SLC7A8 SNX9 SOX18 SOX7 SPHK1 SPTLC2 SRRM2 SSB TBL1X TBX2 TBX3 TCF12 TDO2 TGFB2 TIMP1 TMCC2 TMEM131 TMEM50A TNKS TNNI1 TNNT2 TRAM2 TUBA1A USP29 USP34 USP47 USP9X UTP14A UTRN WDHD1 WNT2 WSB1 XRN1 YAP1 ZBED6 ZFP62 ZKSCAN3 ZMYND8 ZNF292
